Paper: PMC3351729
Source: Rummagene, which extracts columns of genes from supplementary tables. Genes are given as human symbols even where the study used another organism, and not in the table's order.

Column: 1742-4690-9-26-S1.DOCX-1-Human_gene_symbol; 1742-4690-9-26-S1.DOCX-5-Human_gene_symbol
Caption: To identify retroviral PPIs with the human proteome we adapted our well-established HT-Y2H system [**1**]  Additional file 1Table S1. List of viral ORFs. Table S2. experimental results. Table S3. Host factors regulating HTLV-1 LTR promoter activation by Tax. Table S4. Human proteins interacting with Tax viral proteins. Table S5. List of HTLV-1 and -2 host factors extracted from public database (Virhosnet) or literature search. Table S6. Viral targets degrees HTLV_human_PPIs_MIMiX.txt PPIs experimental results - MIMiX standard  Click here for file
Genes (108): AP4M1, ARL6IP4, BHLHE40, C1orf94, C20orf141, CCDC24, CDC23, CEP55, CHCHD3, CRADD, CRX, CTDSP2, CTNNBIP1, DAZAP2, DDX6, DGCR6L, DLX2, DNAAF19, DVL2, DYNLL2, ETV4, EWSR1, FANCG, FATE1, FTH1, FXR2, GADD45GIP1, GCC1, GOPC, HENMT1, HGS, HOXB9, HOXD3, HSD17B14, INO80B, IQCN, KAT7, KCTD1, KCTD6, KIF9, KLC3, KLHL12, KRT15, KRT4, KRT6A, KRT8, LENG1, LNX2, LZTS2, MAD1L1, MAD2L2, MED7, MEIS2, MKRN3, MLLT11, MLX, MRPS6, MYEF2, NEFL, NFE2L1, NIF3L1, NKAP, NOS3, NTAQ1, NUDT18, NUP54, NUP62, OTX2, PCBP1, PCED1A, PIAS2, POLM, POP5, PPP1R18, PSMA1, PSMF1, RBPMS, RFX4, RGP1, RIBC2, RIOX2, RNPS1, RPRD1B, SLC2A4, SNRNP25, SORBS3, SOX5, SP100, SPAG5, SPG21, SSX2IP, TAS2R8, TEX11, TFIP11, TRAF2, TRIP6, TSC22D4, TTC23, UBE2I, USF2, VPS28, VPS37A, WDFY3, ZBTB16, ZCCHC7, ZMAT1, ZNF581, ZNF614

Column: 1742-4690-9-26-S1.DOCX-2-Gene_Symbol
Genes (29): BHLHE40, C1orf94, C20orf141, CCDC24, DGCR6L, FANCG, FATE1, FXR2, GADD45GIP1, GCC1, HOXB9, HSD17B14, KIF9, KRT8, LENG1, LNX2, LZTS2, MAD1L1, MRPS6, MYEF2, NEFL, NIF3L1, NOS3, NTAQ1, PPP1R18, PSMF1, SPG21, TTC23, ZNF614

Column: 1742-4690-9-26-S1.DOCX-3-Gene_Symbol
Genes (70): AP4M1, ARL6IP4, BHLHE40, C1orf94, C20orf141, CCDC24, CDC23, CHCHD3, CRADD, CRX, CTDSP2, CTNNBIP1, DDX6, DGCR6L, DYNLL2, ETV4, EWSR1, FANCG, FATE1, FXR2, GADD45GIP1, GCC1, HENMT1, HGS, HOXB9, HSD17B14, INO80B, IQCN, KIF9, KRT15, KRT4, KRT6A, KRT8, LENG1, LNX2, LZTS2, MAD1L1, MAD2L2, MRPS6, MYEF2, NEFL, NIF3L1, NKAP, NOS3, NTAQ1, NUDT18, NUP62, POLM, POP5, PPP1R18, PSMA1, PSMF1, RFX4, RGP1, RIBC2, RIOX2, SLC2A4, SNRNP25, SOX5, SP100, SPG21, SSX2IP, TRIP6, TTC23, VPS28, WDFY3, ZBTB16, ZMAT1, ZNF581, ZNF614

Column: 1742-4690-9-26-S1.DOCX-4-human_genesymbol
Genes (133): ACTA2, ACTL6A, AGFG1, AKT1, ANXA10, ANXA6, ATF1, ATF2, ATF3, ATF4, ATF5, BCAR1, CALR, CARM1, CCND1, CCND2, CCND3, CCNT1, CDC20, CDC23, CDC42, CDK16, CDK2, CDK4, CDK6, CDKN2A, CDKN2B, CEBPB, CHEK1, CHEK2, CHUK, COPB1, CREB1, CREBBP, CREM, CRTC1, CRTC2, CRTC3, DLG1, DLG4, DLGAP5, DNAJA3, EGR1, EIF3E, ELK1, ELK4, ETS1, GNB2, GPS2, GSN, GTF2A1, HDAC1, IKBKB, IKBKG, IL16, INA, JUN, JUNB, JUND, KAT2B, KDM4A, KRT222, KRT8, LIN7A, MAD1L1, MAGI3, MAP3K1, MAP3K7, MBD2, MSX2, NCOR2, NEDD9, NFKB1, NFKB2, NFKBIA, NFYB, NRF1, NRP1, NUP214, NUP98, PAK3, PIK3R1, PPP2CA, PPP2CB, PSMA4, PSMB4, PSMD2, PTPA, RAC1, RAD51, RAG2, RANBP1, RANBP2, RASA2, RB1, REL, RELA, RHOA, RPAIN, RPL6, SCAMP1, SCAMP2, SCRIB, SEC23A, SEC23B, SLC2A1, SMAD2, SMAD3, SMAD4, SMARCA4, SMARCC1, SMARCE1, SNAP23, SNTB1, SNTB2, SP1, SPI1, SRF, SRRM2, SRSF2, SUV39H1, TAB2, TAF11, TARBP2, TAX1BP1, TAX1BP3, TBP, TOP1, UBE2N, VAC14, XBP1, XPO1, ZFP36

Column: 1742-4690-9-26-S2.TXT--LNX2
Caption: Interactions resulting from this study are provided in MIMIX specifications http://mibbi.org/index.php/Projects/MIMIx in Additional file **2**  Additional file 2PPIs experimental results in MIMiX standard specifications  Click here for file
Genes (100): AP4M1, ARL6IP4, BHLHE40, C1orf94, C20orf141, CCDC24, CDC23, CEP55, CHCHD3, CRADD, CRX, CTDSP2, CTNNBIP1, DAZAP2, DDX6, DGCR6L, DLX2, DVL2, DYNLL2, ETV4, EWSR1, FANCG, FATE1, FTH1, FXR2, GADD45GIP1, GCC1, GOPC, HENMT1, HGS, HOXB9, HOXD3, HSD17B14, INO80B, IQCN, KAT7, KCTD1, KIF9, KLC3, KLHL12, KRT15, KRT4, KRT6A, KRT8, LENG1, LNX2, LZTS2, MAD1L1, MAD2L2, MED7, MEIS2, MKRN3, MLLT11, MLX, MRPS6, MYEF2, NEFL, NIF3L1, NKAP, NOS3, NTAQ1, NUDT18, NUP62, OTX2, PCBP1, PCED1A, PIAS2, POLM, POP5, PPP1R18, PSMA1, PSMF1, RBPMS, RFX4, RGP1, RIBC2, RIOX2, RNPS1, SLC2A4, SNRNP25, SORBS3, SOX5, SP100, SPAG5, SPG21, SSX2IP, TEX11, TFIP11, TRAF2, TRIP6, TSC22D4, TTC23, UBE2I, VPS28, WDFY3, ZBTB16, ZCCHC7, ZMAT1, ZNF581, ZNF614
